Gene lists read by software from the paper's tables and supplementary files (Rummagene). Names were converted to human gene symbols, whatever the organism studied; row order is not kept.

Genes (6): APOBEC1 CDH11 ADAMTS9 APOA2 ITGA9 ANKRD44
Column: main.nxml--Unnamed_5
Caption: available data, we nominated candidate driver genes for 18 of the 21 lipoprotein QTL (**Table 1**)  Candidate genes for plasma lipoprotein QTLCandidate gene(s)ITGA9APOA2AKNAcAPOBEC1GPAMcCDH11ANKRD44ADAMTS9

Paper: PMC10750189
